Paper: PMC6650396
Source: Rummagene, which extracts columns of genes from supplementary tables. Genes are given as human symbols even where the study used another organism, and not in the table's order.

Column: 41598_2019_46592_MOESM1_ESM.docx-3-Unnamed_3
Caption: reactions, equations and parameter values, please refer to the Supplementary Information and Supplementary Tables **S1**  Supplementary Information for the manuscript
Genes (5): F10, F11, F7, F8, F9
